Source: Rummagene, which extracts columns of genes from supplementary tables. Genes are given as human symbols even where the study used another organism, and not in the table's order.

Genes (493): CST6, RPS26, SYT4, GARNL3, CRYM, CAMTA1, DRD2, HMGB1, ACTG1, QTGAL, LRMDA, AMPH, SRP14, SEC14L1, DACT2, CHCHD10, TSTD1, AFF2, PRKCD, ROMO1, ATP6AP1, AP1S1, ADCY8, KCNJ6, DIAPH2, ACTB, RGS6, DUSP9, NAV1, PDE2A, RAP1GAP, RASD2, EIF4A2, GPC5, ARF5, CADPS, TMEM248, PNMT, RPS23, MOB3B, HSPH1, AGAP2, CHN1, ARPP21, ATP1A1, PLEKHA5, SV2C, PARD3, HEY1, DSCAM, SNAP25, DNM3, SNAPC2, RIPOR2, RPS7, PELI1, ISLR2, CNKSR2, MT-ND2, MIF, CPNE5, KCNH3, KCNC2, TOMM70, GTF2H5, TTYH1, EXOC3L1, NNAT, SNAI2, NDUFS5, RIC8B, PTMA, MAGI1, KIF26B, COX8A, DISP3, PARD3B, MT-ND5, EGR3, GNB2, NGEF, PDE4D, GABRA5, PHACTR1, PREPL, GNAS, UTRN, SAMD4A, SERF2, HTR4, C1orf115, OPRK1, SEC14L5, C12orf57, CDH13, COX17, GABBR2, GUCY1A2, LZTS1, KCNIP2, SPATA1, GAS7, DLGAP2, SLC7A1, NOXA1, PDYN, CARHSP1, KCNH4, SORBS1, EML1, ADCY5, TAMALIN, EPHA4, NPAS2, FOXP1, ANK1, EGR1, CRYBG3, PNMA8A, TMEM14A, PFDN5, HTATSF1, SYT5, NDUFA1, TLE4, LRP12, GNAL, RHAG, KCNQ5, IGFBP6, SIK3, BHLHE40, MACF1, RPL19, MT-CO3, SYNDIG1L, KCNK2, PTPN5, PLK2, MT-ND4, ARPP19, ZBTB18, DYNLL1, PIANP, RGS20, RPS8, HPCA, ZFAND5, RARB, CELF2, IVNS1ABP, ABHD12B, C5orf24, ACTC1, EPHX4, DPYD, CACNG4, CAMK2N1, PLPPR1, TEKT2, EGR2, DPEP3, SORCS1, ALCAM, LAMP5, SHANK2, SLCO3A1, NR1D1, ADARB2, KLK5, GALNT7, NETO2, YWHAB, ELAVL4, PPP3R1, MT-CO2, AQP9, FNDC3B, LZTS3, ZNF536, TRPS1, PTK2B, SHISA9, KISS1R, DAAM1, EPHA7, SSBP4, ATP6V0C, ADAMTS3, INPP5A, TMEFF2, CALM3, SLC35F3, ITPR1, CAMK2A, MTPN, MAGI3, DUSP8, PCDH15, LMO3, RPL35A, ATP8A1, ATP5F1E, PENK, NAP1L1, MAPK1, CDC50A, INHBA, SPARC, PPP1R1A, TRAPPC1, LDAF1, MAGI2, KCTD17, NXPH1, TSPAN3, CA12, RFLNB, DPYS, PPP3CA, PPP1CB, ITM2C, ARHGEF17, KLF5, XYLT1, RBFOX1, PGRMC1, GID8, PTN, MT-ND6, CAMKV, HDAC9, VIT, UBA52, CYRIA, ICAM5, PPM1M, RPL4, MAST4, RRP7A, FIG4, HPCAL4, PDP1, ATP2A3, CACNB2, DRD3, CCDC85A, ADORA2A, NKAIN3, PPP1R7, NETO1, RPL18, CALM1, BICD1, DCLK3, RPS6KA5, NPTN, DGKB, H2AZ1, TMSB10, NHS, CACNA2D3, ATP5IF1, CDKN2D, DGKH, SPTAN1, SV2B, CTBS, NRXN1, NCAN, KIAA1217, SH2D5, ARL6IP5, COL1A1, WASF1, LPL, SORBS2, CHMP2A, ALKAL2, CAMK2G, ZSWIM6, PTPN7, GSTM5, DNAJC5, CA10, SH3RF2, MMD, NSG2, GRM4, SMIM35, KCNJ3, TSPAN7, MT-CYB, DACH1, DDX54, DDN, BSPRY, GRIK4, NRGN, TMSB4Y, RPS15, COCH, MAST3, ATP5ME, RAC1, MT-ND3, ANO2, LRRC7, RPS3A, NPY1R, TRPV3, TYRO3, FTH1, RAB34, MME, TANC2, EGLN2, PLEKHA2, TESC, NRG3, CACNA1H, RHBDD2, GABRD, PDE10A, B4GAT1, CKB, UBC, HRH3, PPP2R2C, FCHSD2, ACP7, GAPDH, JCAD, C1QTNF4, ANKS1B, DIP2A, ALDH1A2, KCNMB4, ITGAV, MAST1, SERTAD4, JAM2, ZNF831, CYP46A1, PPP4R4, AAK1, RAPGEF5, RPS25, MYB, ATP2B1, SPOCK1, YPEL1, MRPL51, RPS19, ANKRD33B, SCARB1, SERINC1, ARL2, PRKCG, SLC4A4, MT-CO1, ZFPM2, CHCHD1, ZBTB20, GRM7, ANO3, OSBPL8, WFS1, TJP1, CNIH2, PCP4, TMEM108, MT-ATP6, SYT9, GIPR, THY1, DMD, RPL32, CDK17, THUMPD1, PCSK1, DIP2C, GRIA2, CROCC2, ITPKA, WDR17, UST, GRIA4, RPL28, KCNAB1, TSHR, TUBB4A, PARP8, RALGPS1, CACNA2D1, DLX6, PDE7B, PFN2, RPS11, CCDC3, SEC61G, ATP8A2, CACNA1E, DAPK1, TMEM132D, PIK3R1, DGKI, LKAAEAR1, CDH11, PPP1R1B, SEMA3A, DYNLL2, FOXO1, TRIO, ASPHD2, TAC1, SMAD3, DSP, RPS17, SNAP91, LSAMP, S100A13, RANBP17, CDC40, MCTP1, FEM1B, GPR149, FKBP1A, MYO16, ASTN2, GRIN1, CACNA1A, GDA, DPY19L3, PCP4L1, ACTN1, BAIAP2, CFAP54, RGS14, MTCH1, OXR1, PDE1B, ATP6V1C2, CAMKK2, RYR2, MT-ND1, GULP1, MYO5C, CRACD, CACNA1B, RYR3, KIAA0930, FBXL16, RGS9, HSP90AA1, CTTNBP2, CALM2, NECAB1, ZMAT2, CRISP2, NCDN, SLIT3, SNCA, RGS4, RPS20, SIPA1L1, GABRA4, MEIS2, ELMOD1, FANCL, OCLN, FRMD4A, ZNF503, NUCKS1, PLCB4, RANBP1, RPLP2, CRACDL, COL5A1, CCDC88C, FAU, FARP1, PSAP, GAB2, NET1, RPL8, EEF1A1, LRP1B, RPS21, WWOX, ATP6V1B2, TMOD1, TRPM3
Column: mmc2.xlsx-NCDN_GABA_VS_otherGABA-Unnamed_0

Paper: PMC11573744
